Gene lists read by software from the paper's tables and supplementary files (Rummagene). Names were converted to human gene symbols, whatever the organism studied; row order is not kept.

Genes (14): S100A8 S100A6 S100A1 S100A9 S100A5 GAPDH S100A10 S100A3 ACTB S100A7 S100A4 S100A12 S100A2 S100A11
Column: mv-v17-2263.nxml--Gene_name
Caption: The localization of S100A proteins in corneal, limbal and SCC epithelia is summarized in **Table 2**  Distribution of S100 proteins in normal corneal, limbal epithelia and SCC tissueS100A2S100A6S100A8/9S100A10S100A11

Paper: PMC3164687
